Paper: PMC8762462
Source: Rummagene, which extracts columns of genes from supplementary tables. Genes are given as human symbols even where the study used another organism, and not in the table's order.

Column: mmc2.xlsx-Table_S1L-Genes_FalseNeg
Caption: and acetylome (hypergeometric p value = 5 × 10−25 and 1 × 10−15, respectively, **Table S1**)  Table S1. Data for analysis, related to Figures 1–4
Genes (7): SLC9A1, PIK3C2A, GCLM, SLC1A5, DOT1L, ISYNA1, SLC43A1

Column: mmc2.xlsx-Table_S1M-Gene
Caption: and acetylome (hypergeometric p value = 5 × 10−25 and 1 × 10−15, respectively, **Table S1**)  Table S1. Data for analysis, related to Figures 1–4
Genes (107): SLC38A1, HIBADH, ACAD10, PDHA1, ACAD9, PAICS, TKT, PDHB, HADHB, AHCY, MLYCD, TPH1, GNPAT, PGAM1, SRM, NT5C, MDH2, HGD, TST, MT-CYB, OTC, HAAO, CYC1, BLVRA, FH, GPD1, TK2, PGK1, COX5A, GNPDA1, GNPDA2, CYP11B2, GUK1, CAT, PGD, HSD17B4, MTHFD2, CYP51A1, HMGCL, GMPS, ACAD11, NT5C3A, PPAT, TPH2, CAD, LDHB, HMBS, LDHA, KMO, IMPDH2, UQCRC1, ENO2, CRLS1, ALDOC, GOT2, UPB1, SCP2, PDHX, TKTL2, PPA1, SLC25A6, CYP11B1, SDHA, FASN, SLC16A1, NUDT5, HSD17B10, AUH, MAT1A, DTYMK, SUCLG2, DLD, KYNU, ANPEP, PGK2, DLAT, GAPDH, SLC25A5, RPIA, MTHFD1L, RRM1, OAT, TPI1, BCKDHA, COQ7, ATP6V1E1, DBT, HAL, NAGLU, UMPS, SHMT2, SLC25A4, PRPS1, GOT1, COX4I1, PRPS2, HADHA, ACLY, DHCR7, PLPP2, HADH, ATIC, ACACB, UROC1, ACAT1, SLC5A1, ENO1

Column: mmc2.xlsx-Table_S1O-Nicotinamide
Caption: and acetylome (hypergeometric p value = 5 × 10−25 and 1 × 10−15, respectively, **Table S1**)  Table S1. Data for analysis, related to Figures 1–4
Genes (24): ENO1, COX4I1, CAD, PDHX, DTYMK, SLC25A4, SLC25A5, ACAD11, PAICS, FASN, SUCLG2, SLC25A6, HADHA, MTHFD1L, TKT, IMPDH2, BLVRA, HADH, HMBS, BCKDHA, SDHA, MDH2, HSD17B4, ATP6V1E1

Column: mmc2.xlsx-Table_S1O-Tenovin_6
Caption: and acetylome (hypergeometric p value = 5 × 10−25 and 1 × 10−15, respectively, **Table S1**)  Table S1. Data for analysis, related to Figures 1–4
Genes (30): ACAT1, PDHX, SLC25A5, DLD, AUH, MTHFD1L, SDHA, MDH2, HADH, HADHB, PRPS1, SUCLG2, DBT, UQCRC1, PDHA1, TST, COX4I1, HMGCL, SLC25A4, HADHA, DLAT, MTHFD2, ACAD9, SHMT2, SLC25A6, DTYMK, HIBADH, HSD17B4, FH, GOT2

Column: mmc2.xlsx-Table_S1O-Tubacin
Caption: and acetylome (hypergeometric p value = 5 × 10−25 and 1 × 10−15, respectively, **Table S1**)  Table S1. Data for analysis, related to Figures 1–4
Genes (28): SLC25A5, ACAT1, ACAD9, SDHA, DLAT, MDH2, SUCLG2, MTHFD1L, GOT2, HMGCL, MTHFD2, SLC25A4, ACLY, DLD, TST, SHMT2, DBT, HSD17B10, HADHB, ENO1, PPA1, HSD17B4, PDHX, HADHA, FH, SLC25A6, DTYMK, HADH

Column: mmc2.xlsx-Table_S1O-PCI_24781
Caption: and acetylome (hypergeometric p value = 5 × 10−25 and 1 × 10−15, respectively, **Table S1**)  Table S1. Data for analysis, related to Figures 1–4
Genes (24): SDHA, HMGCL, HADH, HADHA, FH, HADHB, COX5A, ACAT1, SUCLG2, DLD, MDH2, DBT, ACAD9, DTYMK, MTHFD1L, SHMT2, SLC25A4, SLC25A6, SLC25A5, TST, PGK1, GOT2, LDHA, DLAT

Column: mmc2.xlsx-Table_S1S-genes; mmc2.xlsx-Table_S1T-genes
Caption: and acetylome (hypergeometric p value = 5 × 10−25 and 1 × 10−15, respectively, **Table S1**)  Table S1. Data for analysis, related to Figures 1–4
Genes (1213): GRHPR, TKT, IDH2, HK2, GATM, HADH, SEPHS1, SMS, OLAH, ECHS1, ENTPD6, ESD, PIGU, PHYH, INPP4B, SPCS2, B3GAT2, SLC5A1, GPX3, ST3GAL6, EXTL1, FDPS, PFAS, MAN1A1, RHBG, ATP1A1, ST6GALNAC3, DOT1L, PTGDS, SLC25A5, ACMSD, PLOD1, ATP4B, UGT2B17, MANBA, GUCY2F, AKR7A2, SLC16A10, INPP5D, PAH, SLC9A2, SLC1A1, TDO2, HSD17B1, CYP7B1, VNN1, ITPKB, NDUFB10, SLC9A7, DHODH, SLC25A19, IDUA, TKTL1, ALDOB, SEPHS2, P4HB, G6PC3, XYLT1, ACSL5, CES2, SLC16A8, ACAD11, PLA2G4A, CLC, GMPS, GCLM, SLC28A3, HADHA, PDHA1, FH, SLC5A5, ODC1, DUT, TALDO1, CYP21A2, COX4I1, GCNT4, SDHC, NDUFB9, GALK1, NAGS, COX7A2, NDUFB3, PI4KB, GPT2, ECHDC2, AKR1D1, ALDH3B2, SLC2A4, GLO1, CYP11A1, SQLE, ACY3, ARG1, PIK3C2B, FUCA2, EBP, FASN, GYS1, CA4, COX8C, INPP1, PLA2G2E, GMDS, GALNT5, SLCO2A1, ENO2, IP6K3, MT-ND3, RENBP, CA5A, AOX1, DPYSL2, G6PC2, PGM1, FUT3, ATP6V0D2, ATP5ME, ATP2B3, ST8SIA1, GUSB, MPO, UAP1L1, IMPDH2, EXTL3, SLC2A11, NT5C3A, SLC9A8, NDUFB4, HMGCR, CTPS1, APRT, SLC13A2, CKMT2, LIPF, ELOVL4, ACOT2, MDH1, NDUFA9, GALNT6, NDUFA11, AGPAT5, PSPH, SLC4A7, ATP2B2, ST6GALNAC2, BCKDHA, PLA2G7, ADCY2, SLC26A2, LDHA, CA14, COMTD1, HPGDS, NMRK1, CERT1, HADHB, SLC28A2, UROS, HMOX1, GALNT4, ACAD9, SLC8A1, GALNT8, DHCR24, AADAC, PLD1, SLC6A3, ALDH1A3, UQCRQ, SLC4A10, HIBADH, B4GALT3, SOAT1, CYP3A7, SLC7A6, PLA2G2D, SLC25A16, ACSL1, GLDC, MGAT1, CHIT1, GBA3, ALG12, SPTLC1, PGLS, FUT9, TM7SF2, GALNT9, HAS2, NAGLU, PIGT, SLC35C1, PGK1, SLC2A3, SLC17A8, ATP1A4, SLC33A1, NDUFC1, SLC18A3, SLC19A2, MAN2C1, MAT1A, NDUFB5, ST3GAL4, NT5C2, SLC4A1, FCSK, FUT1, SGMS1, MT-ND2, ASMT, PIK3R3, MPST, NEU4, SLC10A1, SLC13A1, CYP1B1, GPAT4, G6PC1, ST3GAL2, NDUFS7, ASRGL1, PDE2A, SAT1, MCCC1, STS, NDUFS4, CSGALNACT2, PLPBP, SI, PYCR3, PFKFB3, CHST7, PI4K2A, ADCY1, PIK3C3, SLCO4A1, GNMT, B3GNT4, C1GALT1, B3GAT3, GALNT11, XYLT2, INPP5E, ADCY4, GMPR, SLC36A1, PCK1, CMPK1, CHST11, UPP2, ATP6V1F, MTAP, KDSR, AMT, NEU1, TPI1, PIGM, ENTPD1, DAD1, PISD, DGKA, BCAT1, CMAS, NDUFA13, PLA2G2A, PAPSS1, AGXT2, NME3, UGT2B28, PIK3CA, ATP2B4, CBR1, SGPP1, HPRT1, PPAT, SLC25A6, GFUS, SLC29A1, CA1, SLC8A2, SLC25A10, DGKQ, IDH3A, SLC5A8, SLC6A7, PLCL1, PRPS1, GNPNAT1, CYB5D1, HAO1, NDUFA12, DPYD, MIOX, UAP1, GK3, PHGDH, SLC4A8, CYP2A13, GUCY1A1, SPCS1, SLC2A6, GAD2, CYP1A1, INMT, PLCD4, PIK3CB, ALDH7A1, COQ7, B3GNT5, HEXB, COX4I2, SLC7A7, SLC5A2, MOXD1, PCCA, SLC29A3, SEC11A, CYP27A1, HS3ST6, ADH4, RPN1, B3GALT4, B3GALT6, ATP5MG, PPCDC, ACAT1, ATP6V0D1, GUCY2D, TGDS, DPYS, NEU2, AGPAT4, KMO, PDE1B, OTC, UROD, HKDC1, CHPF2, GSS, SLC22A3, ATP6V1E1, HSD3B2, UQCRB, CH25H, B3GNT7, ATP6V1G1, MTHFD1L, GLUD1, CKB, GNPAT, MT-ND4L, GPD1, GLRX, LRAT, SLC27A5, ATP8A1, GLA, PLD2, SLC6A6, G6PD, BCO1, IDI2, ACO1, NANS, ST6GALNAC1, PTGIS, CD38, SLC25A4, GPX4, ALAS2, SLC26A11, NDUFV2, PIP4K2C, PDE4B, PDE10A, ACADM, PLA2G12A, MTR, PLA2G3, SLC16A7, SHMT2, SLC7A9, SLC12A3, CYP4F12, UGP2, DBT, SLCO1B1, LALBA, PLOD3, SLC6A5, DCTD, ATP1A3, MTHFD1, AMY2A, COX7C, TREH, ST6GALNAC6, GLCE, HPD, CYP27B1, PNLIPRP2, GALNT15, SDS, ACOX2, SLC18A2, NDUFB1, AMY2B, UGT2B4, PRPS2, PGAM1, PCCB, B4GALT5, GGT5, SLC38A4, COX8A, SLC6A2, XDH, PGAP1, SRM, LGSN, PIK3C2G, UGDH, DGAT2, STARD3, SLC25A20, CYP4F3, CHPF, ETFA, NDUFA6, SOD3, QDPR, AMY1C, SLC7A2, CYP4F2, NDUFA2, SLC34A2, SLC24A1, DHFR, PDXP, SLC5A11, ATIC, SLC25A2, SLC25A12, ARSA, LGALS13, PTGS2, FPGS, PTS, BTD, PIGB, GPX2, B4GALT7, ALOX12B, ACY1, PDE4A, SUCLG2, DLAT, ATP1B3, RDH12, SLC18A1, PYCR2, CYP11B2, PDE6G, PI4KA, ALDH18A1, SOD1, NDUFA3, ACAT2, HS6ST3, CYP51A1, CDO1, SLC38A1, ALDH1B1, AACS, ADH1C, PLPP3, RWDD2A, COX6A1, PGGHG, ANPEP, SLC35D1, HAGH, SLC35D2, SAT2, PLCD1, NMNAT3, ME3, SLC35A3, ACOT12, CYP2C19, AANAT, SCLY, INPP5A, SLC6A8, CYP46A1, PFKFB2, GLS, COX7A2L, NME4, ATP1B1, OXCT1, UGCG, ACOX3, ALG10, UXS1, MGAT3, BBOX1, SLC13A4, SLC34A1, CAT, GNPDA1, MDH2, UPB1, CTSA, SCD, PIK3CD, CYP4F8, CA9, ALPG, PMM1, UCP1, HMOX2, SLC46A1, GANC, GCNT1, AICDA, PIP4K2A, CSAD, DUOX2, ITPKC, AMPD3, COX7B, PIK3C2A, BCAT2, HK3, ETNPPL, SLC5A10, GK2, GPT, NAGK, GUK1, INPPL1, RDH10, ME2, SLC38A2, AK1, MT-CO1, CPT2, MT-ND5, COQ2, NME2, PIP5K1B, UCK1, PPCS, SLC38A3, AMDHD2, LSS, GPAM, LCT, UQCRC2, SLC12A2, PDE6B, ADCY3, SLC25A18, PCK2, MOGAT1, PLCB2, P4HA1, SLC5A3, KYNU, ADSS2, SLC16A3, ABCB11, IDH1, NT5M, IDI1, HAS1, ADH7, SARDH, DLD, AQP9, PDE4D, NDUFS2, GALNT7, SLC25A15, PIGV, PIGK, UEVLD, DGAT1, HS3ST3B1, ADH6, ALOX5, ALOX15B, PTEN, NUDT5, CYP3A4, ACLY, ALOX12, ALDH1L1, NDST2, MOGS, TPH1, LTA4H, GALNT12, CYC1, DDC, ECI1, SLC6A14, ABCC4, SLC6A12, GFPT2, PIGH, NT5C, SLC17A2, SLC20A2, PTDSS1, GCSH, MDH1B, ACSM1, CYP2E1, ACSS1, ALDH3B1, CKM, HDC, B4GALNT1, ACADSB, SLC4A4, LIPC, SLC13A5, ABCC1, CYP1A2, ACYP2, CYP7A1, PLA2G10, DGKI, ATP6V1B2, MPI, ABO, HS2ST1, PLCZ1, EXT1, AKR1C1, AGXT, PCYT2, FADS1, GALNT1, GYG1, ALOX15, SLC6A13, SLC1A7, PANK3, HAL, CPT1C, HS3ST1, PFKFB1, SPHK2, PIK3R2, PGM2, NDUFS5, NDUFV1, TST, OXCT2, AKR1B1, PANK4, CRLS1, ALDH6A1, AK3, LPL, PPOX, MTHFR, SLC1A6, ACP2, SLC17A4, NDST3, SLC6A1, NDUFA1, MGAT4A, PLCH1, SLC2A12, SLC5A9, RPIA, NDUFC2, NPR1, BHMT2, GYS2, HSD17B4, UQCRFS1, SLC2A10, SLC34A3, DGKE, SLC25A11, GYG2, HS6ST1, SLCO2B1, KYAT1, MMAA, ATP1A2, PIGZ, PDE6C, MVK, SLC17A3, PIP5K1A, CNDP1, NMNAT1, ATP6V0B, GSR, HGD, MCEE, PDE8B, PDE11A, SDHA, NDST4, HS3ST4, TAT, SLC4A9, PDXK, GFPT1, CDS2, LDHB, NDUFAB1, CYP2F1, ADCY8, MT-ND6, COXFA4, PCYT1B, UQCRH, ARG2, LIPG, ADCY10, AMD1, SETDB1, ATP6V1B1, LCAT, GNE, SLC35A2, MT-ND1, NADK, SLC10A2, UMPS, UST, SLC14A2, ATP6V0C, THTPA, NDUFA10, HSD17B7, SLC27A4, PAFAH1B3, SLC3A1, MAN2B1, NDST1, MTHFS, PPA1, COX5B, MT-CYB, CHPT1, PIK3R5, CHST13, SETDB2, NNMT, RDH14, GGPS1, MAN2A2, ALDH2, SLCO3A1, P4HA2, PLCB3, RRM1, SLC38A5, SLC2A1, NDUFS3, CPOX, SLC24A2, PAPSS2, CYP11B1, GAPDHS, PIPOX, SLC27A2, FOLR3, GBE1, ALDH3A1, HS3ST5, PIGW, ATP6V1D, NSF, PNPO, PFKFB4, ADCY5, PLCE1, PIGL, NDUFA5, HCST, GAA, DAO, HSD3B1, PGM3, ETNK1, DHCR7, BHMT, SGPL1, GCLC, GBGT1, RDH13, FUCA1, PLCH2, QPRT, DMGDH, SLC26A4, DCXR, IVD, HSD17B2, ENPP2, ECH1, AGA, BLVRA, CA3, ALPP, SOD2, RDH11, SPCS3, ETNK2, COASY, SLC17A6, SLC16A2, PYGM, MTHFD2, CAD, ADA, ADHFE1, CHST2, NOS1, SPR, SLC26A3, MCCC2, ALG6, PGK2, CDS1, ATP1B2, PRODH, ATP6V0A1, PNLIP, SLC25A13, MAN1A2, DCT, HNMT, SLC29A2, CHST3, ATP6V1A, CYP2C18, SLC17A7, SLC14A1, HSD17B10, UGT1A8, AHCYL2, PAICS, GLUL, CHST4, NOS3, GALC, MT-CO2, NDUFS8, ATP4A, MGST3, SLC25A21, GCH1, SLC9A4, MSMO1, RDH5, HSD11B2, A4GNT, SLC1A3, HSD3B7, RDH16, SLCO1B3, ENPP1, ADH5, SDHB, SLC20A1, FADS2, ADCY9, CSGALNACT1, MAN2A1, COX6B2, SUCLA2, CANT1, B4GALT1, ENPP3, ENO1, CROT, AMPD1, SUV39H2, LDHAL6A, GALNT13, EXTL2, SLCO1C1, GCNT2, PNMT, CYP3A5, CYP39A1, GOT2, CA5B, SRD5A2, SYNJ2, NDUFS6, EPX, ALPL, RDH8, TK1, SLC16A1, TMEM54, A4GALT, CDA, PHOSPHO1, FDFT1, PDE4C, PDE7B, ENTPD4, PIGG, SLC2A5, SLC2A2, GGH, ST3GAL5, TYMP, SRD5A1, PDHA2, UGT1A10, SDR16C5, SUV39H1, SLC2A14, COX5A, IMPA2, DGKG, XYLB, ASPA, SLC2A13, NDUFA7, IREB2, MAT2A, AK7, CHST1, COX6B1, ALDH3A2, GCNT3, DBH, PDHX, GNPDA2, PLA2G1B, TPK1, CKMT1B, GALNT3, SLC35A1, SLC1A2, ADH1A, NSDHL, PLPP2, ALDOC, PAFAH2, ATP6V0E1, ALG5, SETD7, SLC1A5, CEPT1, AGPAT1, PLA2G2F, PYGL, EHMT1, ISYNA1, PIGX, CYP2D6, SLC25A1, RFK, HAAO, ASL, PGS1, ACAA1, HMGCL, PMM2, GOT1, TYR, GPD2, GAPDH, SLC2A7, UQCR11, AGMAT, NADSYN1, PDE6H, PIK3CG, RRM2, GNS, ACADS, SULT1E1, MAOA, SORD, PTDSS2, SLC25A27, ALDH1A1, PLCG2, HEXA, RBKS, TPH2, SLC12A6, PLCXD2, SDHD, PMVK, PDE3A, ITPKA, SGSH, SLC6A4, BAAT, ME1, FPGT, TBXAS1, SLC22A4, SLC32A1, CPT1A, GUCY1A2, PTGS1, SLC17A1, DOLPP1, PDHB, SULT2A1, SLC17A5, SLC22A5, UROC1, AMY1B, NME6, SLC7A1, CYBRD1, SLC1A4, SLC12A5, CYP24A1, SLCO1A2, PFKP, SLC43A1, PIP5K1C, OAT, ENTPD5, SEC11C, SLC5A7, ATP6V0A2, SLC3A2, ACACB, UCK2, SLC22A1, SLC5A12, NDUFB8, CHST14, DTYMK, ATP6V1C2, DPYSL3, TYRP1, HMGCS2, FAH, GALNT14, ENGASE, TMLHE, CYP4A11, PDE1C, ADH1B, HS3ST3A1, AKR1C4, INPP5B, CHSY1, GLUD2, GALNS, HMBS, SLC7A3, NDUFB2, COX6A2, SLC12A7, THNSL1, KMT5A, PCYT1A, MOGAT2, SLC9A5, UQCRC1, IPMK, CHSY3, ALDH9A1, IMPA1, ADCY7, SUOX, CHST6, SLC19A3, SLC7A11, ALPI, AGPS, SLC37A4, ATP1B4, SCP2, ATP10A, GPAA1, PLA2G5, AOC3, TXNRD3, PIGS, SLC35B2, GCAT, SUCLG1, BLVRB, MGAT2, DCK, COX7B2, MAN1C1, CA13, UCP2, MGST2, CYP2C9, TK2, HLCS, AHCY, CYP2A6, PNPLA4, CHST12, EHHADH, DDOST, MLYCD, AQP8, ATP2B1, ETFDH, SLC4A2, IDO1, NDUFS1, MAN1B1, SLC24A3, COX6C, AUH, GUCY1B1, MT-ND4, PDE6D, ATP5F1B, SPTLC2, PYGB, GUCY2C, GLB1, TKTL2, NDUFA8, SC5D, B3GNT3, MAOB, SLC15A2, MANSC1, ST8SIA5, ACAD8, CBS, ATP6V1E2, MVD, PAFAH1B2, DNMT1, CA2, NT5E, ST6GALNAC5, NAGA, COQ3, GALNT2, SLC9A3, FBP2, SLC35B4, PGD, CYP8B1, FBP1, MGAM, SLC7A10, DPM1, AASS, H6PD, MT-CO3, MMUT, SLC43A2, PRODH2, NDUFB7, HS3ST2, SLC6A11, SLC2A8, PNLIPRP1, B3GNT6, ALG1, GPI, PLCD3, COX7A1, DLST, HSD17B3, GDA, PAFAH1B1, PDE6A, RPN2, ACAD10, SLC9A1, GAL3ST1, SLC25A22, MGAT5, BPNT1, AGPAT2, SLC12A1, SLC27A3, SLC12A4, SLC7A5, CHDH, CYP17A1, ENTPD3, TYMS, ABCA1, OPLAH, RHAG, GPX6, ACO2, LDHAL6B, SLC5A6, HSD17B8, HMGCLL1, UGT2B7, PFKM

Column: mmc2.xlsx-Table_S1V-genes; mmc2.xlsx-Table_S1W-genes; mmc2.xlsx-Table_S1X-genes; mmc2.xlsx-Table_S1Y-genes
Caption: and acetylome (hypergeometric p value = 5 × 10−25 and 1 × 10−15, respectively, **Table S1**)  Table S1. Data for analysis, related to Figures 1–4
Genes (1177): OPLAH, SLC2A6, SLC25A11, SLC8A1, NDUFA13, PRODH2, SLC25A10, MSMO1, AK1, NME4, SLC5A10, AKR1C4, GUCY1A2, HCST, ST3GAL2, PAFAH1B2, GALNT14, SLC9A4, ADCY10, GAPDH, AASS, THNSL1, GPAT4, AKR7A2, MT-ND3, PAFAH2, PGAP1, SLC7A6, SLC2A4, PFAS, SLC9A2, ATP6V1A, CYP46A1, SLC16A7, FDFT1, INPP5A, COXFA4, AMY2A, TGDS, CHST4, TXNRD3, RHAG, ADCY7, PGS1, HAS2, SI, SCP2, SLC4A1, NDUFB8, GOT1, MANBA, PIGU, PDXP, ETNK2, PIP5K1A, SLC28A3, DLST, PLCL1, GPI, CYP4F2, GPX3, BHMT2, PDHB, ASRGL1, EXT1, PLCD1, B4GALNT1, MDH1B, PDE4A, GDA, NDUFB5, IDH3A, NDUFS5, SEC11C, PMM2, CBS, BHMT, CYP2C19, SLC1A2, UQCRB, SLC7A1, CMAS, HSD17B10, PISD, INPPL1, NMRK1, NME3, PDE10A, LGSN, INPP5D, DGKI, PLA2G12A, SPTLC1, ADH4, HMGCS2, ENGASE, SLC2A14, ACOX2, ADCY9, SLC19A3, BCO1, SLC5A3, DCT, PIPOX, ALOX12B, PGK2, LRAT, KYNU, GALNT1, SLC7A2, SLC37A4, B4GALT5, NEU1, NDST4, ATP1A4, G6PC2, PGAM1, COX4I2, GYG1, SLC6A5, PRPS1, NNMT, RRM2, CA1, GCH1, GNPNAT1, SLC43A2, NAGA, PTEN, CROT, NT5C, ATP6V0D1, SLCO1B1, CYP4F8, PLA2G2D, GPD1, ATP6V1B2, FUCA1, HSD3B7, PLA2G4A, SLC38A4, PDE4B, UQCRH, FUT9, ADH5, COX8A, PIGW, SLC5A11, ENO1, FUT3, MTHFD2, SLC6A8, PYGM, KMT5A, ST8SIA1, ABCB11, PYGB, ARSA, ALPG, PLCZ1, GUCY2D, SLC24A2, MT-CO2, HADHB, UQCRC2, ALDH3A1, SLC17A5, HMGCL, UGT2B28, PCK2, SQLE, GCNT2, GPT, SLC17A1, MGAT2, GALNT5, AKR1C1, PIGX, PLA2G2F, ACOT2, SDS, PLCD3, UGT2B4, ETNPPL, PDE1B, ENTPD6, SLC14A1, MAN2A2, GYG2, DHFR, IDH1, ABO, ME3, NDUFA5, P4HB, G6PD, HSD17B2, SLC6A13, ITPKA, SLC29A1, SUV39H2, ALDH1A3, GPD2, IDI1, HGD, ABCA1, SOAT1, RWDD2A, GFPT1, SRM, ADCY8, SLC16A3, TYR, MTHFD1L, PDE6A, ALOX5, CHSY1, SLC6A2, SPTLC2, GPX6, SLC8A2, SLC18A3, HMBS, MCCC2, EHMT1, CAD, COX7A2L, ATP1B3, MAOB, PANK4, UMPS, RDH8, ACO2, MTHFR, ATP1B2, GGT5, ATP10A, RDH11, SUOX, SLC25A18, NDUFS3, CYP1A2, COX6B1, PDE2A, PAICS, GCAT, GNPAT, CA13, ATP2B1, SGPP1, AOX1, HS3ST3B1, SAT2, PLD1, PRPS2, CSAD, COX7B, DPYS, SLC5A12, SGMS1, AUH, MAOA, LDHAL6B, BBOX1, PCYT1B, PDHX, RDH10, FUT1, SLCO3A1, SPCS2, UGCG, CYP7A1, GNS, SLC4A8, PTDSS2, DPM1, CA3, STARD3, SLC2A13, PDE1C, DDC, HSD17B8, PLPP3, SLC4A10, MAN1A1, SRD5A2, PIGV, PIGH, TAT, PPCS, PCYT2, GMPR, CNDP1, CTSA, ACSM1, CBR1, SC5D, CES2, DDOST, UGT1A8, B3GNT3, CHST7, ACY3, TK2, ATP8A1, TKT, CYP3A7, HPD, ATP6V1E2, DBT, CDO1, SLC6A7, UGP2, GAL3ST1, ENTPD3, ABCC4, MT-CYB, PTS, SLC5A6, MOGAT1, HMGCR, DMGDH, SETDB2, UROC1, CEPT1, XYLT1, PDE4D, SLC6A1, MAN1A2, MT-ND2, SLC35B4, SLC25A5, SLC25A15, SLC18A1, AGPAT2, CYP27B1, PIK3R2, CYP8B1, UROD, CRLS1, SLC10A1, RDH14, DGKG, LCT, PCCA, GUSB, ST3GAL5, SLC1A7, SLC20A2, GOT2, MTAP, LIPF, TPH1, SLCO2B1, SLC9A1, NANS, B3GNT5, IP6K3, SETDB1, SLC7A5, AGPS, ALG6, HSD3B1, HAO1, GPX2, ENTPD4, MGAT4A, COX6A2, SLC25A6, PIGT, PAFAH1B3, TREH, ALDOC, COX6A1, MAN2A1, INPP4B, ATP2B2, PIK3CB, NDUFAB1, AKR1D1, CYC1, ENPP3, ENPP2, ALDH1L1, SPHK2, CYP27A1, SLC7A9, ADH1B, CYP11B2, SLC35A3, DCK, GLUD1, SLC12A1, GALK1, PGD, AOC3, ALG10, PYCR2, SLC5A9, PI4KA, CSGALNACT2, ACYP2, PLD2, CYP4A11, SLC13A2, CHSY3, GPAA1, CD38, GANC, PLA2G3, GRHPR, ACOT12, ST8SIA5, PPA1, SLC38A2, ACAD11, SDHB, HIBADH, DAO, ALDH7A1, SLC14A2, PGM1, PAPSS2, FPGS, CPT1A, HEXA, CYP2C9, CDS2, COX6C, STS, HSD17B4, PIK3CA, MGST2, SUCLG2, ALG12, NEU4, PLA2G2A, NDUFB1, HKDC1, PTGDS, HPRT1, NME2, IDH2, UQCRC1, MT-ND5, CTPS1, CYP3A4, SDHA, SULT2A1, SLC9A7, SLC17A7, SLC25A4, SUV39H1, IDI2, HAAO, MGAT1, NAGS, SLC12A4, COQ7, GAA, AGPAT1, SLC3A2, G6PC3, UXS1, NDUFV2, AANAT, B3GNT7, FCSK, CYP2A6, DPYSL2, SLC22A5, PTDSS1, SLC9A8, CHST14, MTR, ST6GALNAC2, PLA2G2E, EPX, MDH2, SOD2, GPAM, GCNT1, AMPD3, TMEM54, GNPDA1, ARG2, CYP7B1, RDH5, B3GNT6, FOLR3, MGAM, DUOX2, SLC33A1, INPP5B, PLCB3, SOD1, PIGG, ATP6V0A2, CA14, TK1, SGPL1, SLC4A9, NDUFA6, SPR, ALPI, B3GALT6, MT-CO1, NDUFB3, DGKA, MPI, PIK3R5, NSDHL, PFKFB4, MVD, GCSH, ALDH9A1, MAT2A, PDE6G, PIK3C3, HS3ST3A1, NEU2, CYP51A1, AQP9, CYP11B1, CA2, LCAT, PLCB2, PIP4K2A, IMPA1, OXCT1, CHST3, ALPP, PNPO, BTD, OAT, ALPL, ARG1, TPK1, CSGALNACT1, PIP4K2C, SLC35A1, PLA2G7, GMDS, SLC10A2, PI4K2A, CYB5D1, CHST1, SLC27A5, TDO2, SLC6A6, SLC2A2, NSF, HLCS, INPP1, SLC5A1, SLC34A2, PCYT1A, AK3, CAT, GAPDHS, INMT, CHST2, PANK3, CA4, SLC25A27, HPGDS, ACY1, SLC35D1, SLC1A1, GGPS1, FBP2, GALNT3, UAP1L1, EXTL2, SRD5A1, DAD1, HSD17B3, IDUA, ACAD10, VNN1, ALDH3A2, PNLIP, BCAT2, KMO, GALNT4, DHODH, PIGS, SLC1A5, SLC4A7, MVK, MAN1C1, ETFDH, ACACB, SULT1E1, SLC12A6, SCLY, PIK3R3, IPMK, TKTL2, COASY, SLC24A3, SETD7, UPP2, ME1, C1GALT1, GALNT12, DGAT2, OLAH, SHMT2, CYP2C18, ACADS, MAT1A, SLC36A1, ATP5ME, HADH, ACAA1, GALNT13, AHCY, PIK3C2B, SLC1A6, COX5B, SLC34A3, NDUFV1, SLC22A1, GALNT6, ACP2, SLC4A2, UGT1A10, CHDH, NMNAT1, NT5M, ATP1A1, SLCO1A2, SLC13A1, SLC26A3, PFKFB1, GLUD2, ST3GAL6, SORD, SLC25A12, ST6GALNAC5, UCK1, SLC2A12, ODC1, PSPH, ACSL5, DBH, CDS1, PYCR3, COQ3, MCCC1, PDE7B, GALNT11, GALNS, NOS1, NDUFB7, ATP6V0C, CHPF, SLC16A1, PTGS1, HAL, ATP6V1F, NDUFS8, ENTPD5, XYLT2, UEVLD, FASN, ATP6V1C2, SYNJ2, LTA4H, ALOX15B, GLA, NDUFA11, ALDH18A1, AADAC, SARDH, MT-ND4, HSD3B2, ADH1A, UQCRQ, PDE6B, CPT2, ETFA, ACADM, SLC25A1, P4HA2, AMT, PGLS, NT5C3A, UGDH, SLC26A2, SLC7A11, SLC6A11, MAN1B1, FUCA2, COX7C, MTHFD1, ACADSB, ST6GALNAC1, HDC, PAH, PTGIS, TPI1, NDUFA3, ALDH2, SMS, ALDH3B1, ALDH1B1, NADSYN1, ELOVL4, PTGS2, MPST, PMM1, ADCY2, DGKQ, HNMT, NDUFS7, GYS2, AMY2B, PFKP, FPGT, PIK3CD, IDO1, HMGCLL1, GPT2, ECI1, CKM, GLO1, NDUFA12, SLC17A3, PFKFB2, GBGT1, CA9, NDUFA8, PNLIPRP2, CHST12, SEPHS1, TM7SF2, SLC24A1, SLC15A2, ADA, ADH1C, AACS, ATP2B4, RRM1, SLC4A4, GALNT8, MOGS, ALOX15, ATP1B1, SCD, HEXB, FBP1, LDHAL6A, RPN1, ADCY5, ATP1A3, SLC13A5, DLAT, GALNT15, OTC, SLC9A5, APRT, GATM, SLCO1B3, PIK3C2A, PGK1, GUCY2C, ADCY1, EBP, SLC46A1, HADHA, LPL, RDH16, PIGM, HS3ST2, UQCRFS1, HS3ST5, COX7A2, PDE6C, A4GNT, SLC1A4, GAD2, ECHDC2, BPNT1, HS6ST1, SLC38A3, ALDH3B2, PLCG2, SLC12A2, SLC6A4, NDUFS1, PLCH2, ADCY3, PHGDH, SLC27A3, PIK3C2G, PLCD4, HS3ST6, GALC, RDH13, MTHFS, OXCT2, GYS1, UCP2, ATP4B, ECHS1, GUK1, TYMS, SLC2A8, TKTL1, DTYMK, SLC25A13, GLCE, PHYH, SAT1, SLC22A4, SPCS1, DHCR7, PIK3CG, UPB1, SLC29A3, ATP6V1G1, SEPHS2, CYBRD1, SGSH, QPRT, PCK1, TST, KDSR, COX7A1, FADS2, NME6, SLC17A6, GCLM, ME2, CKB, TMLHE, B4GALT1, MAN2B1, NDUFA2, ENTPD1, CLC, SLC27A4, ANPEP, ST6GALNAC6, ATP6V0D2, HS3ST1, XYLB, PGM2, THTPA, PCCB, SLC9A3, SLC35A2, NDUFB10, TYRP1, PYGL, CYP17A1, COX7B2, TPH2, NDST3, PIP5K1C, AGPAT5, UGT2B7, GLUL, PRODH, CYP1A1, GBA3, CDA, PLCE1, SLC13A4, NDUFB4, B3GNT4, PDE11A, PDHA2, SLC38A1, LIPG, ACOX3, B3GAT2, ACAT2, CYP2E1, SLC22A3, PIGZ, GMPS, NDUFS6, AGPAT4, PDE8B, CYP21A2, ATP4A, HK2, ATP5MG, QDPR, DLD, NDST1, PLPP2, HK3, SLC12A3, HMOX2, CERT1, ASPA, PDE4C, FADS1, SLC34A1, GPX4, MANSC1, SLC35B2, MDH1, TYMP, HSD11B2, LDHB, ADCY4, UST, CYP1B1, AGA, NUDT5, ALG5, SLC2A5, DPYSL3, PMVK, PDHA1, CYP2D6, ACAD8, B4GALT3, SLC25A22, GNE, SLCO4A1, AGXT2, ACSL1, ATP1A2, GGH, CYP2A13, RBKS, INPP5E, GLS, NDUFS4, PDE6H, ENO2, CANT1, SLC27A2, HAGH, SLC3A1, ALDH6A1, RPN2, CHST11, DPYD, SLC7A7, SLCO2A1, BCAT1, ACSS1, MOXD1, RENBP, SLC28A2, RPIA, CA5A, EXTL3, ATIC, SLC35C1, NDUFC2, SLC26A11, NAGK, H6PD, SLC12A5, XDH, GCNT3, SLC7A10, HAS1, GFPT2, MGAT3, P4HA1, AHCYL2, SLC43A1, MCEE, ATP2B3, MLYCD, GUCY1B1, SLC29A2, TBXAS1, ALOX12, AGXT, MGAT5, ATP1B4, EXTL1, GCLC, ISYNA1, NAGLU, SLC32A1, IREB2, ESD, HSD17B7, LALBA, PPAT, NT5E, GFUS, FDPS, SLC7A3, COX6B2, NT5C2, SLC2A1, ACAT1, NMNAT3, SLC17A4, ACO1, FH, SLC17A2, RHBG, HS6ST3, SLC5A2, GLDC, CMPK1, PFKFB3, NDUFA7, SOD3, CYP3A5, SLC18A2, SLC25A2, PDE6D, ADH6, SLC12A7, CHIT1, KYAT1, ACMSD, ACLY, ST3GAL4, GLRX, GBE1, NDUFA10, PHOSPHO1, NADK, ATP5F1B, CKMT1B, UAP1, PAPSS1, GNMT, BCKDHA, MGST3, RDH12, DNMT1, CYP2F1, NPR1, PI4KB, ATP6V1B1, PIGK, PGGHG, SDHC, GNPDA2, NDUFA9, NDUFB9, SLC6A14, DGKE, CPT1C, SLC16A8, MAN2C1, LIPC, PDXK, AKR1B1, AGMAT, CKMT2, BAAT, COX5A, PIP5K1B, NDST2, PLOD3, SLC5A7, DGAT1, SLC2A3, GSS, PNPLA4, IMPA2, PFKM, PIGB, DCXR, CHST13, CYP4F12, NDUFA1, SLC16A2, CYP11A1, GALNT7, COMTD1, FAH, GALNT2, UCK2, SLC2A10, PGM3, SUCLA2, G6PC1, ITPKB, SLC38A5, SEC11A, ADSS2, SLC25A16, ADHFE1, MPO, NOS3, SLC26A4, SLC25A20, ALG1, AMD1, ALDOB, UGT2B17, PLOD1, SLC1A3, PNMT, SLC6A12, SLC5A8, B3GALT4, PLCH1, GK2, NDUFS2, ITPKC, SLC20A1, CYP24A1, AMDHD2, GLB1, PLPBP, GCNT4, AK7, SLC19A2, ATP6V1E1, DHCR24, AICDA, ETNK1, BLVRA, LSS, CYP39A1, UCP1, ADH7, ASL, PPCDC, ATP6V1D, ABCC1, PIGL, RFK, PLCXD2, SPCS3, ACAD9, CYP4F3, MIOX, MMUT, DOT1L, CHST6, GUCY1A1, COQ2, A4GALT, IVD, SLC2A11, ATP6V0B, HS2ST1, PDE3A, TALDO1, SLC25A21, HMOX1, ENPP1, UROS, IMPDH2, CHPT1, ALAS2, SLC6A3, COX4I1, SLCO1C1, SLC5A5, AMPD1, LDHA, SLC16A10, GUCY2F, CHPF2, EHHADH, BLVRB, CPOX, ATP6V0A1, NDUFB2, DCTD, ALDH1A1, GALNT9, SUCLG1, MOGAT2, ECH1, GSR
